Paper: PMC5345041
Source: Rummagene, which extracts columns of genes from supplementary tables. Genes are given as human symbols even where the study used another organism, and not in the table's order.

Column: srep44227.nxml--Gene
Caption: to prevent technical variation. Forward and reverse primers for the target and housekeeping genes (**Table 3**)  Primers used for real-time RT-PCR analyses of mRNA expressionAIFcyt cDRP1MFN2p53PGC-1αp21SOD2cyclophilinGAPDHB2M
Genes (6): AIFM1, B2M, GAPDH, MFN2, SOD2, TCEAL1
